Gene lists read by software from the paper's tables and supplementary files (Rummagene). Names were converted to human gene symbols, whatever the organism studied; row order is not kept.

Genes (451): AADAC, ACBD7, ACKR1, ADAMTS8, ADH1B, ADH1C, ADH7, AGER, AGMO, AGTR2, AKAP14, ALDOB, ALOX15, ALX1, AMZ1, ANKRD18B, ANKRD36, ANKRD36B, ANKRD36C, ANKRD61, ANKRD66, ANLN, APOA2, AQP5, ARHGAP11A, ASPM, ATAD5, AZU1, BPIFB1, BRCA2, BRDT, BRIP1, BTNL8, BUB1, BUB1B, C11orf97, C16orf89, C1QL1, C1orf87, C4BPA, C5orf58, C6, C6orf163, CA2, CA4, CACNA1A, CACNA2D2, CALB1, CAMK2B, CAMK2N2, CAPN6, CASP14, CASR, CCDC150, CCDC18, CCDC33, CCDC7, CCL17, CCNE2, CD1A, CD1C, CD207, CDC20, CDC25A, CDC25C, CDC7, CDCA2, CDCA5, CDCA8, CDH16, CDH18, CDH2, CEACAM8, CENPA, CENPE, CENPF, CENPI, CENPK, CFAP107, CFAP65, CFAP77, CHEK1, CHIA, CHRDL2, CHRNA9, CHRNB2, CIBAR2, CIMIP1, CIMIP2B, CKAP2L, CLC, CLDN14, CLDN18, CLDN2, CLDN20, CLEC3B, CLGN, CLSPN, CNGA4, CNIH2, COCH, COL11A2, COL2A1, CPB2, CRYM, CSAG1, CSAG3, CST4, CST5, CTSE, CTSG, CTSH, CTSV, CTXND1, CX3CR1, CYP2F1, CYP4B1, DCAF12L2, DEFB1, DEPDC1, DEUP1, DIAPH3, DLGAP5, DLX6, DMBT1, DMC1, DNA2, DNAAF6, DNAH11, DNAH14, DNAH9, DNAI2, DNASE2B, DNMT3B, DRC5, DTL, DTNA, DYNLRB2, E2F2, E2F7, EBLN2, ELANE, ELAVL2, ELOVL2, EME1, ERCC6L, ERN2, ERVMER34-1, ESPL1, EXO1, EYA2, EZH2, F7, FAM111B, FAM133A, FAM216B, FAM3D, FANCB, FBN2, FBXL13, FBXO43, FCER1A, FCER2, FCGBP, FCN3, FDCSP, FOSB, FOXD1, FOXM1, FSTL5, FXYD4, GAP43, GCNA, GCNT7, GDF10, GDPD2, GFY, GINS4, GKN2, GLDC, GLIPR1L1, GLP1R, GNG4, GPA33, GPC2, GPR137C, GPR22, GPR52, GREB1L, GRIK1, GSTA2, GTSE1, HAP1, HELLS, HHATL, HHIP, HJURP, HLA-DQB2, HMGCS2, HOATZ, HOXA1, HOXA11, HOXA9, HOXD10, HOXD13, HP, HPDL, HPGD, HPSE2, HPX, HSD17B13, HSD17B2, IFNE, IGF2BP1, IGF2BP3, INA, INMT, INSL6, IQGAP3, IRX6, ITLN1, KCNG3, KCNJ13, KCNK2, KHDC1L, KIF11, KIF14, KIF15, KIF18B, KIF1A, KIF20A, KIF23, KIF2C, KIF4A, KIF5C, KIFC1, KNDC1, KNL1, KNTC1, KRT13, LGALS4, LGALS9B, LGI3, LHX2, LHX4, LIN28A, LMNB1, LRRC36, LRRTM2, MAGEA1, MAGEA10, MAGEA12, MAGEA3, MAGEA6, MAGEB2, MAGEC1, MATR3, MCM10, MELK, MGAT5B, MKI67, MKX, MLLT11, MORN5, MSLN, MUC5B, MUCL3, MYBL1, MYBL2, NAPSA, NCAPG, NCAPH, NDC80, NEB, NEBL, NEFH, NEK2, NHLRC4, NKAIN1, NLGN4X, NLRP11, NNAT, NOS1, NUF2, NWD1, NXF3, NXPH4, OPRD1, OR2B6, ORC1, PAX9, PBK, PCSK2, PEBP4, PGC, PHACTR3, PI16, PIF1, PLA2G10, PLA2G1B, PLA2G2A, PLK4, PNMA5, POLQ, POU3F2, PP2D1, PPM1E, PRAME, PRG4, PRR11, PRSS2, PRSS48, PSAPL1, PTGFR, PTPRN, RAB39A, RAB3B, RAD54L, RCOR2, RIMS2, RIPPLY3, RNASE7, RNF157, RSPO1, RUMY1, RUMY2, RUMY4, S100A7, S100B, SCG3, SCGB1A1, SCGB2A1, SCGB3A1, SCML2, SERPIND1, SEZ6, SFTPA1, SFTPA2, SFTPB, SFTPC, SFTPD, SGO1, SHOX2, SKA1, SKP2, SLC16A11, SLC25A21, SLC38A3, SLC46A2, SLC6A15, SLC9C1, SLCO1B1, SLITRK4, SLPI, SMC1B, SMTNL1, SNTN, SP8, SPAG5, SPATA1, SPC24, SPDYA, SPDYC, SPDYE1, SPDYE5, SPINK5, SPINT4, SPMIP6, STEAP1B, STOML3, SUMO4, SV2A, SYCP2, SYNGR4, SYT1, TAC3, TAGLN3, TAS2R19, TAS2R20, TAS2R30, TAS2R31, TAS2R4, TBX18, TCEAL2, TCHH, TCN1, TEKT1, TEKT4, TENM3, TERT, TESMIN, TET1, TEX26, TF, TFDP1, TFF1, TICRR, TM4SF4, TMEM132D, TMEM132E, TMEM145, TMEM190, TMEM212, TMEM74, TOP2A, TPH1, TPPP3, TPSAB1, TPSB2, TPSD1, TPX2, TROAP, TSPAN8, TTC29, TTC6, TTK, TTLL7, TTN, TUBA3E, TUBA4B, UGT2B15, UHRF1, UPK3B, VCX, VEGFD, VGF, VILL, VSIG1, VSIG2, VWA5B2, WDR38, WDR62, WFDC12, WFDC5, WFDC6, WNK3, XRCC2, ZACN, ZBTB20, ZFHX4, ZGRF1, ZIC1, ZNF367, ZNF695, ZNF711, ZNF713, ZNF730, ZNF732, ZSCAN23, ZWINT, ZYG11A
Column: 12885_2021_8655_MOESM1_ESM.xls-Table_S2-Table_S2_The_differentially_expressed_genes_between_cluster_1_and_cluster_2
Caption: evaluated the proportion difference of 28 immune cell types in the two clusters (Table **S1**)  Additional file 1: Table S1. Estimating relative abundance of 28 different immune cell types infiltration by the Single-Sample Gene-Set Enrichment Analysis (ssGSEA). Table S2. The differentially expressed genes between cluster 1 and cluster 2. Table S3. Gene Ontology (GO) enrichment analyses for differentially expressed genes up-regulated in cluster 1. Table S4. Gene Ontology (GO) enrichment analyses for differentially expressed genes up-regulated in cluster 2. Table S5. Regression coefficients of the genes in the prognostic model. Table S6. The differentially expressed miRNAs between high risk group and low risk group

Genes (7): ANKRD18B, ANLN, CLEC3B, E2F7, FBN2, IGF2BP1, TENM3
Column: 12885_2021_8655_MOESM1_ESM.xls-Table_S5-Table_S5_Regression_coefficients_of_the_genes_in_the_prognostic_model

Paper: PMC8379743
